Paper: PMC7160357
Gene lists read by software from the paper's tables and supplementary files (Rummagene). Names were converted to human gene symbols, whatever the organism studied; row order is not kept.

Column: mmc2.xlsx-Sheet1-Unnamed_9
Caption: common (intersection) or different between primary tumor and corresponding organoids. Numbers were retrieved from **Table S3**  Table S3. Overview of the 1,638 Genetic Alterations
Genes (1274): ABCA13 ABCC11 ABHD12 ABR ACSS3 ACTG1 ADAD2 ADAMTS10 ADAMTS17 ADAMTS19 ADAMTS7 ADAT1 ADCY3 ADCY5 ADCY6 ADGRG3 ADGRL3 ADRA1D ADRA2A ADRA2B AFDN AGAP3 AGAP4 AGAP6 AGAP9 AGGF1 AGO4 AGTPBP1 AHDC1 AHNAK2 AJAP1 AJM1 AKAP13 AKNA ALDH5A1 ALMS1 ALPG ALPK1 AMFR AMH AMN AMOTL1 ANAPC11 ANGPTL8 ANKIB1 ANKRD12 ANKRD34A ANKRD35 ANKRD36B ANKRD36C ANKRD44 ANKRD53 ANKRD63 ANO6 ANXA4 ANXA8 AP1B1 AP3S2 APAF1 APOA5 APOBEC3B APOBEC3D APOL6 AR ARAP3 AREL1 ARHGAP17 ARHGAP30 ARHGAP33 ARHGAP39 ARHGAP4 ARHGDIA ARHGEF40 ARIH1 ARK2N ARL13B ARL2 ARMCX2 ARSK ASIC4 ASPM ASTN1 ASXL3 ATG2A ATOH1 ATOH8 ATOSA ATP2A1 ATP2A3 ATP2B3 ATP6V0A2 ATPAF2 ATRIP ATXN2L AUTS2 AVPR1B AZI2 B3GAT3 BABAM2 BAHCC1 BAIAP2L2 BBOF1 BBS1 BBS10 BCAM BCAR3 BCKDHA BCL11A BEST4 BICD1 BICRA BLTP2 BMP2K BMP8A BORCS8 BRAF BRAP BRD10 BROX BRSK1 BTAF1 BTBD8 BTK BUB1 BUB3 C10orf105 C10orf71 C16orf89 C19orf44 C1QL2 C1QL3 C1QL4 C1QTNF4 C1QTNF5 C1orf198 C20orf203 C2CD2L C5 C6orf52 C8orf58 CA8 CACNA1A CACNA1B CACNA1F CACNA1G CACNA1I CAND2 CARD14 CASKIN1 CASKIN2 CATIP CATSPER2 CATSPERE CAVIN1 CBLL1 CBR3 CBX6 CC2D1A CCDC102B CCDC120 CCDC187 CCDC32 CCDC82 CCDC83 CCDC85C CCDC88B CCER2 CCNB2 CCNP CD109 CD160 CD164L2 CD207 CD24 CD248 CD72 CDC14A CDC27 CDO1 CELF6 CELSR2 CENPB CENPE CENPQ CEP170B CEP295 CEP70 CER1 CFAP161 CFAP298 CFAP46 CFH CGB3 CHD2 CHD8 CHEK2 CHERP CHRD CHRDL2 CHRM2 CIC CILP2 CLEC11A CLEC4G CLOCK CLTCL1 CMTM6 CNGA1 CNN2 CNNM2 CNOT1 CNOT12 CNTNAP3B CNTNAP5 COA8 COASY COBL COL11A1 COL15A1 COL18A1 COL1A1 COL20A1 COL5A1 COL8A2 CPEB2 CR2 CREBBP CRELD1 CRPPA CRYBG2 CSF1 CTDP1 CTNNAL1 CTSE CTTNBP2NL CTU1 CUBN CUX1 CXCL12 CXXC5 CYB5R2 CYFIP1 CYP26B1 DAB2 DAB2IP DAZAP1 DCUN1D2 DCUN1D4 DCXR DECR1 DEFA4 DEFB121 DENND2A DENND2C DENND4B DGKE DHDH DHRS13 DIP2A DLC1 DLGAP3 DMRT2 DMRT3 DMXL1 DNAAF3 DNAH1 DNAH12 DNAH17 DNAH2 DNAH3 DNAH7 DNAH8 DNAI4 DNAJC13 DNAJC5G DND1 DNMBP DOCK7 DOK7 DOT1L DPP8 DPY19L1 DRG2 DTNB DTX2 DUOX1 DUSP10 DVL1 DYRK1B EDNRA EEF1A1 EFR3A EGFLAM EHBP1 EHBP1L1 EHD3 EIF2S3 EIF4G1 ELAC1 ELAVL3 ELP5 EMC7 EML2 ENAH ENDOD1 ENHO ENTPD6 EPB41L1 EPB41L3 EPHA6 EPHB1 EPHB2 EPN1 EPOR EPPK1 EPS8L1 ERN1 ETS1 EVX1 EXTL1 FAAP20 FADS1 FAM117A FAM171A2 FAM178B FAM184A FAM217A FAM222A FAM222B FAM228A FAM229A FANCI FARSA FASN FAT2 FAT4 FBLN1 FBN2 FBRSL1 FBXO15 FCER1G FCGBP FCGR3B FCRL3 FER FEZF1 FFAR3 FGFBP2 FHAD1 FHIP2B FIBP FILIP1L FKBP8 FLG FLNB FLRT2 FNDC3B FOCAD FOXD4L3 FOXD4L4 FOXD4L5 FOXJ1 FOXL1 FOXO1 FRAS1 FREM1 FREM2 FRMPD1 FRMPD3 FSCN1 FSTL1 FSTL4 FZD9 GAGE1 GALNT15 GALNT6 GAPVD1 GARIN5A GAS2L1 GBF1 GBGT1 GCAT GCN1 GDF7 GFY GGA1 GGT6 GIGYF1 GLB1L3 GLMP GLRX GLT8D1 GLUD1 GNB1L GOLGA1 GOLGA3 GOLGA4 GOLGA6A GOLGA6D GOLGA8B GOLGA8J GPATCH4 GPC2 GPCPD1 GPHRB GPN1 GPT GRB14 GREB1 GRIK3 GRIK5 GRIN2C GRIP2 GRK7 GSPT1 GSX1 GTF2IRD1 GTF2IRD2 GTPBP6 GUCY1A2 H1-0 H2AC20 H4C3 HAL HAPLN4 HAS3 HCFC1 HCLS1 HDGFL1 HECTD4 HECW1 HEXB HEXD HGSNAT HHEX HIBCH HIC1 HIF1AN HIKESHI HIPK3 HIVEP3 HMCN2 HMGXB3 HNRNPCL2 HNRNPF HOOK2 HOXA3 HOXA4 HOXB2 HOXD3 HPR HRNR HS1BP3 HSD17B2 HSPB6 HTR3A HTR4 HTRA2 HTRA3 HYOU1 IARS1 IBA57 ICAM2 IDUA IFIH1 IFNA6 IFNAR2 IFT172 IGFBP7 IGFN1 IGSF23 IGSF9B IKBKE IL17RA IL18BP IL18R1 IL1A IL1B IL4R IMPG2 INA INHBE INPP5F INPPL1 INSM1 INTS6L INTS7 IPO4 IQSEC1 IQSEC2 IRAK4 IRS2 ISYNA1 ITGA5 ITGA9 ITGAL ITGAX ITIH3 ITIH5 IZUMO2 JUP KAT14 KAT6B KAZN KBTBD8 KCNA1 KCNG4 KCNH3 KCNH5 KCNH7 KCNJ14 KCNJ18 KCNJ2 KCNK4 KCNN4 KCNQ4 KCTD1 KCTD11 KDM1A KDM6B KHDRBS3 KHSRP KIAA0319L KIAA1210 KIAA1217 KIAA2012 KIF18B KIF1C KIF4A KIF7 KL KLF5 KLHL35 KLK12 KMT2D KRT10 KRT35 KRT7 KRT78 KRT84 KRTAP10-6 KRTAP10-7 KRTAP12-2 KRTAP4-9 KY KYNU L2HGDH LAMA2 LAMA5 LANCL1 LARP1 LATS2 LCE3E LGR4 LGR5 LGR6 LIG3 LIMA1 LIPF LMF2 LMO7 LMX1B LRCH4 LRFN3 LRFN4 LRIG1 LRP3 LRRC14 LRRC24 LRRC3B LRRC45 LRRC4B LRRIQ1 LRWD1 LSG1 LTK LZTR1 LZTS1 MACROH2A2 MAGEA1 MAGEA3 MAGEA6 MAGEC1 MAGEL2 MAML1 MAMLD1 MAN2B1 MANEAL MAP10 MAP2 MAP3K12 MAP3K21 MAP7D1 MAP7D3 MAPK4 MAPK8IP1 MAPKAP1 MAPKBP1 MAST2 MASTL MAZ MBD6 MBOAT1 MBOAT7 MC3R MCOLN1 MED14 MED26 MEGF6 MEIKIN MEMO1 METTL21C MFGE8 MFHAS1 MFN2 MGAT2 MGAT4C MGRN1 MICAL3 MIDN MINDY2 MINK1 MIPOL1 MITD1 MLXIP MLYCD MMP2 MNX1 MOGS MON1A MPDZ MPPED1 MPRIP MRI1 MROH1 MRPL32 MRPS14 MSL1 MSLN MTARC1 MTF1 MTX1 MUC16 MUC17 MUC3A MUC5AC MUC5B MUSK MVD MYH1 MYH9 MYLK3 MYO15A MYO15B MYO16 MYO9B MYPN MYRF MZT2B NAA30 NAA60 NACC2 NADK2 NANOS1 NAPA NAV1 NAV2 NBAS NBPF10 NBPF11 NBPF12 NBPF14 NBPF15 NBPF19 NBPF26 NBPF8 NBPF9 NCKAP5 NCOA7 NDST4 NDUFV2 NEB NELL2 NEO1 NEXN NFATC1 NFKBIB NFKBIE NFRKB NFX1 NGFR NHLRC1 NHSL3 NIBAN2 NICN1 NID1 NIPBL NLGN1 NLGN4Y NLK NLRC3 NME7 NMS NOD2 NOLC1 NOP16 NOTCH1 NOTCH3 NPAT NPC1 NPRL2 NPW NR1D1 NR1H2 NR2E3 NRDC NRXN1 NSUN5 NTNG1 NUAK2 NUF2 NUMBL NUP37 NUP62 NYAP1 OBSCN OFD1 OGFR OLIG3 OMD OR10G2 OR10H2 OR10P1 OR11H1 OR2L8 OR2T29 OR2Y1 OR4A5 OR4C16 OR4C46 OR4E2 OR4M2 OR4S2 OR51B6 OR51F1 OR52B6 OR52E8 OR52H1 OR6B1 OR6C4 OR7A17 OSBP2 OSBPL6 OTOA OTOF OTOR OTUD7B PABPC1L PABPC3 PAIP1 PAK1 PAM PAOX PAPPA PARD6A PARG PARP10 PARP14 PCDH12 PCDH18 PCDH7 PCDHA1 PCDHA11 PCDHA6 PCDHB16 PCDHB4 PCDHB9 PCDHGA11 PCDHGA2 PCDHGA8 PCDHGB7 PCID2 PCP2 PCSK1 PCSK1N PCSK5 PDCD11 PDCD6 PDE3B PDE4A PDE4B PDE5A PDGFA PDS5B PDZD8 PDZK1 PEAK3 PELP1 PER1 PEX1 PGAP6 PGM2 PGP PHACTR3 PHC1 PHF21A PHIP PHLDB1 PHLPP1 PIAS3 PIK3CG PIK3R3 PIK3R5 PITX1 PKD1 PKD1L2 PKD1L3 PKNOX2 PLA2G4C PLAGL1 PLBD2 PLCB2 PLCH1 PLEC PLEKHA4 PLEKHG6 PLEKHH3 PLEKHJ1 PLEKHO2 PLEKHS1 PLIN3 PLXNA4 PLXNB3 PLXNC1 PMEPA1 PMS1 PNPLA2 PNPLA8 PODNL1 POFUT3 POLR1A POLR3B POPDC2 POPDC3 POTEB3 POTEF POTEH POTEM POU2F3 POU4F2 PP2D1 PPARGC1B PPFIBP1 PPHLN1 PPM1B PPM1H PPP1R15A PPP1R26 PPP1R36 PPP2R3A PPP6R1 PPT1 PRAG1 PRAMEF1 PRAMEF10 PRAMEF13 PRAMEF14 PRAMEF15 PRAP1 PRDM13 PRDM9 PRDX2 PRELP PREX1 PRG4 PRIM2 PRKAR1A PRKAR1B PRKCG PRKN PRNP PRPF40A PRR15 PRR16 PRR23C PRRT3 PRSS22 PRSS56 PRTG PSG6 PSMD13 PSMG2 PTCD3 PTPN13 PTPN14 PTPN2 PTPN20 PTPN21 PTPN22 PTPN23 PTPN6 PTPRH PTPRN PTPRO PTPRU PTS PWWP2A PXDC1 PYM1 RAB11FIP5 RAB31 RAB40A RABL6 RADX RAG2 RANBP17 RAP1A RAPGEF3 RASGRP1 RASSF5 RBBP6 RBBP9 RBCK1 RBM12B RBM14 RBM20 RBM24 RBM27 RBM33 RBM44 RBMS3 RCC1L RDX RECQL RET RFC1 RFESD RFPL4AL1 RFTN1 RHEBL1 RHOT1 RIGI RIMBP2 RIN2 RIPK3 RLBP1 RMND5A RNASET2 RNF145 RNF167 RNF208 RNF224 ROBO3 ROM1 RP1 RPS6KC1 RPTN RPUSD3 RRBP1 RREB1 RRM2B RTCA RUBCN RUNDC3B RUSF1 RYR1 S1PR2 SAFB2 SAMD11 SAMD12 SANBR SASH1 SASS6 SAXO1 SAXO5 SBF2 SCAF1 SCAF4 SCG3 SCN3B SCNM1 SCO1 SCRN2 SCUBE1 SDAD1 SDK1 SEC14L5 SEC24A SEC24B SEMA3A SEMA3B SEMA4A SENP1 SENP5 SEPTIN1 SERINC1 SERPINF2 SETD1B SETD3 SF3B4 SFSWAP SFT2D1 SFXN4 SH2B2 SH3D19 SH3GL3 SHANK1 SHANK2 SHANK3 SHMT1 SHOX SHROOM4 SI SIGLEC11 SIGLEC12 SIMC1 SIPA1L3 SIRT4 SIRT7 SKIC3 SKIDA1 SKOR1 SLC12A2 SLC16A3 SLC17A5 SLC1A1 SLC22A12 SLC25A12 SLC25A25 SLC25A30 SLC25A37 SLC27A6 SLC2A4RG SLC2A9 SLC30A9 SLC35B2 SLC38A10 SLC43A1 SLC45A1 SLC4A2 SLC5A2 SLC6A19 SLC9A3 SLIT3 SMARCAD1 SMG6 SMPD1 SMPD4 SNAI1 SNAP47 SNAPC4 SND1 SNRNP200 SNTB2 SORBS1 SORL1 SOWAHC SOX1 SOX4 SOX6 SP2 SPAST SPATA31A1 SPATA31A3 SPATA31A6 SPATA31C2 SPATA31D1 SPATA7 SPCS3 SPEF2 SPEG SPEN SPO11 SPOUT1 SPRR3 SPTA1 SRCAP SRRM2 SRRT SSC4D ST14 ST3GAL6 STAB1 STARD9 STK11IP STK33 STRA6 STRIP1 SUGP1 SUPT20HL1 SVOPL SYDE2 SYNE1 SYNPO2L SYT15 SYT8 TAB1 TACR2 TAF1A TAF1L TAS1R2 TBC1D10B TBC1D2 TBC1D32 TBC1D8 TBCD TBCEL TBL3 TBP TBPL2 TBX2 TBXA2R TCEAL4 TCF7 TCP11X2 TCTN2 TDRD1 TENM3 TENM4 TENT5B TEP1 TET3 TEX9 TFPI TGFBR3L THADA THAP12 THAP8 THOC5 TJAP1 TLCD1 TLE2 TLL1 TLN2 TLR1 TM4SF19 TMCC1 TMCO4 TMED4 TMED9 TMEM102 TMEM108 TMEM132D TMEM151A TMEM175 TMEM201 TMEM202 TMEM229A TMEM278 TMEM88 TMPRSS5 TNK1 TNRC18 TNRC6A TNRC6B TNRC6C TNS2 TOR1AIP2 TP53BP2 TP53I13 TPGS1 TPTE TRADD TRERF1 TRIM23 TRIM35 TRIM41 TRIM49B TRIM51 TRIM52 TRIM56 TRIO TRIOBP TRMT1L TRPC5 TRPM2 TRPS1 TSC22D2 TSHZ3 TSPAN10 TSPOAP1 TTN TUT7 UBE2D1 UBE2O UBE2Q1 UBQLNL UBR4 UBXN4 UGGT1 UHMK1 UNC13D USH2A USP14 USP17L4 USP24 USP36 USP42 USPL1 UTF1 UTP20 VANGL2 VAV2 VDR VPS13A VPS9D1 VTA1 VWA5B2 VWF WASHC2C WDR5 WDR62 WDR87 WDR89 WIZ WNK2 WNT1 WRAP73 WWC2 WWP1 XIRP1 XIRP2 XPO1 XPO6 YBX2 YIPF2 ZAN ZBED1 ZBP1 ZBTB24 ZBTB4 ZC3H12B ZC3H4 ZCCHC17 ZDHHC11B ZDHHC3 ZFC3H1 ZFHX2 ZFHX3 ZFHX4 ZFP36 ZFP36L2 ZFPM1 ZFYVE9 ZNF142 ZNF154 ZNF219 ZNF273 ZNF385A ZNF488 ZNF516 ZNF536 ZNF575 ZNF582 ZNF585A ZNF595 ZNF624 ZNF658 ZNF668 ZNF705G ZNF708 ZNF714 ZNF721 ZNF780B ZNF783 ZNF787 ZNF813 ZNF831 ZNF850 ZNG1E ZSCAN10 ZSCAN25 ZSWIM5 ZXDC
